Source: Rummagene, which extracts columns of genes from supplementary tables. Genes are given as human symbols even where the study used another organism, and not in the table's order.

Genes (29): DLL4, CCN2, METAP2, CCL2, PSMB2, TBXAS1, HEY1, HES1, CXCR4, THBS4, FBRS, F2, MGP, KLF2, NRP1, KLF4, THBD, CYP1B1, ACSL3, VCAM1, NOS3, MMP2, PELO, LAMB1, MMP1, LIPA, FN1, CD58, CXCL8
Column: NIHMS918508-supplement-Supplementary_Tables.docx-0-Gene_name
Caption: 20 seconds for 40 cycles. Specific gene targets were detected with primers indicated in **Table S1**

Paper: PMC5730479
